Paper: PMC7810383 (part 6 of 10)
Gene lists read by software from the paper's tables and supplementary files (Rummagene). Names were converted to human gene symbols, whatever the organism studied; row order is not kept.

Column: abc8590_Table_S4.xlsx-competition_posCon-Unnamed_2
Caption: Table S4
Genes (1295): AAR2, AATF, ABCD1, ABCD3, ABCF1, ABCF2, ABCG2, ABLIM1, ACACA, ACACB, ACIN1, ACLY, ACTB, ACTG1, ACTL6A, ACTN1, ACTN4, ACTR1A, ACTR2, ACTR3, ADAR, ADD1, ADNP, AFAP1, AFG3L2, AGO2, AGO3, AGPAT3, AHCTF1, AHNAK, AHSA1, AIFM1, AIMP1, AIMP2, AKAP13, AKAP17A, AKAP8, AKAP8L, ALDOA, ALG1, ALG3, ALYREF, ANKHD1, ANKRD17, ANTXR1, AP2A1, AP2B1, AP2M1, AP2S1, AP3B1, AP3D1, AP3M1, APEX1, API5, APOB, APOBEC3C, AQR, ARCN1, ARHGAP17, ARHGAP21, ARHGEF1, ARHGEF2, ARID2, ARL6IP4, ARMC8, ARPC1B, ARPC2, ARPC3, ASCC3, ASPH, ASS1, ATAD3A, ATP1A1, ATP1B3, ATP2A2, ATP5F1A, ATP5F1B, ATP5F1C, ATP5MG, ATP5MK, ATP5PB, ATP5PD, ATP5PO, ATP6AP1, ATP6V0A1, ATP6V0D1, ATP6V1H, ATRX, ATXN10, ATXN2L, AUP1, AURKB, B4GALT1, BAG2, BAG3, BAIAP2L1, BANF1, BASP1, BAZ1A, BAZ1B, BAZ2A, BCAS2, BCCIP, BCLAF1, BIRC2, BIRC3, BIRC6, BLM, BPTF, BRAT1, BRD2, BRIX1, BSG, BST2, BTF3, BTF3L4, BUB3, BUD23, BYSL, BZW1, BZW2, C11orf98, C19orf53, C1QBP, C4BPA, CALD1, CALR, CALU, CANX, CAPRIN1, CAPZA1, CAPZA2, CAPZB, CARD19, CAV1, CAV2, CAVIN1, CAVIN3, CBX3, CBX5, CBX8, CCAR1, CCDC102A, CCDC124, CCDC47, CCDC86, CCNT1, CCT2, CCT3, CCT4, CCT5, CCT6A, CCT7, CCT8, CD109, CD2BP2, CD44, CD55, CD59, CDC40, CDC42EP1, CDC5L, CDC73, CDIPT, CDK12, CDK5RAP3, CDK9, CDYL, CENPP, CEP170, CEPT1, CERS2, CFAP20, CFL1, CFL2, CGN, CHAF1A, CHAMP1, CHCHD3, CHCHD6, CHD1, CHD4, CHD7, CHERP, CHTOP, CIP2A, CIRBP, CISD1, CISD2, CKAP4, CKAP5, CLASP1, CLASRP, CLINT1, CLPTM1, CLPTM1L, CLTA, CLTB, CLTC, CMSS1, CNOT1, CNOT12, CNOT2, CNOT3, CNOT7, CNOT9, COBL, COL5A1, COL5A2, COPA, COPB1, COPB2, COPE, COPG1, CORO1B, CORO1C, COX15, COX20, COX4I1, COX5A, COXFA4, CPM, CPS1, CPSF1, CPSF6, CPSF7, CPT1A, CRNKL1, CSE1L, CSNK1A1, CSTB, CTAG2, CTNNA1, CTNND1, CTR9, CTTN, CUL4A, CWC27, CXCR4, CYB5R3, CYBA, CYC1, DAP3, DAPK3, DARS1, DBN1, DCTN1, DCTN2, DDB1, DDOST, DDRGK1, DDX1, DDX17, DDX18, DDX20, DDX21, DDX23, DDX24, DDX28, DDX41, DDX42, DDX46, DDX47, DDX5, DDX50, DDX54, DDX55, DDX56, DDX6, DECR1, DEK, DERL1, DHCR7, DHX15, DHX29, DHX30, DHX38, DHX57, DHX8, DHX9, DIAPH1, DIDO1, DIMT1, DKC1, DLST, DNAAF5, DNAJA1, DNAJA2, DNAJA3, DNAJB6, DNAJC21, DNAJC9, DNMT1, DPM1, DPY30, DRAP1, DRG1, DSG2, DSP, DST, DYNC1H1, EBNA1BP2, EBP, EDF1, EEF1B2, EEF1D, EEF1G, EEF2, EFTUD2, EIF2A, EIF2AK2, EIF2B4, EIF2S1, EIF2S2, EIF3A, EIF3B, EIF3D, EIF3E, EIF3F, EIF3G, EIF3H, EIF3I, EIF3J, EIF3K, EIF3L, EIF3M, EIF4A1, EIF4A3, EIF4B, EIF4E, EIF4ENIF1, EIF4G1, EIF4G2, EIF5, EIF5B, EIF6, ELOB, ELOC, ELOVL1, ELOVL5, EMD, EMG1, ENDOD1, ENY2, EPB41L2, EPPK1, EPRS1, ERBIN, ERC1, ERGIC1, ERH, ERLIN1, ERLIN2, ESF1, ESYT2, EXOSC10, EXOSC3, EZR, FADS1, FADS3, FAF2, FAM120A, FANCD2, FANCI, FAR1, FARSA, FASN, FAU, FBL, FBXO11, FEN1, FHL2, FIP1L1, FKBP8, FLII, FLNA, FLNB, FLOT1, FLOT2, FNDC3A, FOLR1, FRG1, FTSJ3, FUS, FXR1, FYN, G3BP1, G3BP2, GALNT2, GAN, GAPDH, GAR1, GART, GATAD2A, GATAD2B, GBF1, GCN1, GEMIN4, GEMIN5, GID4, GID8, GIGYF2, GNAI2, GNAI3, GNB2, GNG12, GNL2, GNL3, GNL3L, GOLIM4, GPATCH4, GPATCH8, GPRC5A, GRWD1, GTF2F1, GTF2F2, GTF2I, GTF3C1, GTF3C5, GTPBP4, GTSE1, H1-10, H1-2, H1-5, H2AC21, H3-7, H3C1, H3C15, H4C1, HACD2, HACD3, HADHA, HADHB, HAX1, HCFC1, HDAC1, HDAC2, HDGF, HDGFL2, HDLBP, HEATR1, HELZ, HIGD1A, HLTF, HM13, HMG20A, HMGA1, HMGB2, HMGN3, HNRNPA0, HNRNPA2B1, HNRNPA3, HNRNPAB, HNRNPC, HNRNPD, HNRNPDL, HNRNPF, HNRNPH1, HNRNPK, HNRNPL, HNRNPM, HNRNPR, HNRNPU, HNRNPUL1, HP1BP3, HS2ST1, HSP90AA1, HSP90AB1, HSPA4, HSPA5, HSPA8, HSPA9, HSPB1, HSPD1, IARS1, ICAM1, IFI16, IFRD2, IGF2BP1, IGF2BP3, IK, IKBIP, ILF2, ILF3, ILK, IMMT, IMPDH1, IMPDH2, INF2, INTS3, IPO5, IPO7, IQGAP1, ITPR3, ITPRID2, IWS1, JUP, KARS1, KAT7, KDELR2, KHDRBS1, KIAA1671, KIF11, KIF14, KIF20A, KIF22, KIF23, KIF2A, KIF2C, KIF5B, KPNA2, KPNB1, KRR1, KRT18, KRT2, KTN1, LACTB, LAMP1, LAMTOR1, LAMTOR3, LARP1, LARP4, LARP4B, LARP7, LARS1, LAS1L, LBR, LDHA, LDHB, LEO1, LIG3, LIMA1, LIMCH1, LMAN1, LMNA, LMNB1, LMNB2, LMO7, LONP1, LPCAT1, LPCAT3, LPGAT1, LRPPRC, LRRC59, LRRFIP2, LSG1, LSM4, LTBR, LTN1, LTV1, LUC7L, LUC7L2, LUC7L3, LUZP1, LYAR, MACF1, MACROH2A1, MAEA, MAGED2, MAGOHB, MAGT1, MAP4, MAP7, MAP7D1, MAP7D3, MARCKS, MARK1, MARK2, MATR3, MAZ, MBD2, MBD3, MBOAT7, MCCC1, MCCC2, MCM2, MCM3, MCM4, MCM5, MCM6, MCM7, MCU, MEPCE, METAP2, MFAP1, MGST1, MGST3, MICA, MICAL3, MIF, MISP, MKI67, MKLN1, MLF2, MLLT1, MOGS, MON2, MORF4L1, MORF4L2, MPDU1, MPHOSPH10, MPHOSPH6, MPHOSPH8, MPRIP, MRE11, MRPS23, MRPS27, MRPS34, MRPS5, MRPS7, MRPS9, MRTO4, MSH2, MSH6, MSLN, MSN, MT-CO2, MT-ND4, MTA1, MTA2, MTA3, MTCH2, MTDH, MTFR1, MTREX, MTX2, MVP, MYADM, MYBBP1A, MYH10, MYH14, MYH9, MYL12B, MYL6, MYL6B, MYO18A, MYO1B, MYO1C, MYO1E, MYO5C, MYO6, MYPN, NACA, NAP1L1, NAP1L4, NAT10, NAV1, NCAPD2, NCBP1, NCOA5, NCOR2, NDC1, NDUFA13, NDUFA6, NDUFA8, NDUFA9, NEGR1, NEMF, NEXN, NFX1, NIFK, NIPBL, NKRF, NLE1, NMT1, NOB1, NOC2L, NOL6, NOL7, NOLC1, NONO, NOP14, NOP16, NOP2, NOP53, NOP56, NOP58, NPM1, NPM3, NR3C1, NSUN2, NSUN5, NT5E, NUCKS1, NUCLEOLIN, NUDC, NUDT21, NUFIP2, NUMA1, NUP107, NUP133, NUP153, NUP155, NUP160, NUP188, NUP205, NUP214, NUP50, NUP54, NUP62, NUP88, NUP93, NUP98, OGDH, OSBPL8, OXA1L, P4HA1, P4HB, PA2G4, PABPC1, PABPC4, PABPN1, PACSIN3, PAF1, PAK1IP1, PALM2AKAP2, PARP1, PAWR, PAXBP1, PBRM1, PC, PCBP1, PCBP2, PCCA, PCCB, PCF11, PDAP1, PDCD11, PDCD4, PDIA3, PDS5A, PDS5B, PELP1, PES1, PFKL, PFKM, PFKP, PGAM5, PGK1, PHB1, PHB2, PHF14, PHF3, PHF5A, PHF6, PHGDH, PHLDA2, PHLDB2, PIK3C2A, PKM, PKP2, PKP3, PLAUR, PLEC, PLEKHG3, PLIN4, PLRG1, PLS1, PLS3, PNISR, PNN, PNO1, POLDIP3, POLR1A, POLR1B, POLR1C, POLR1E, POLR1G, POLR2A, POLR2B, POLR2E, POLR2L, POLRMT, POP1, POR, PPFIBP1, PPHLN1, PPIA, PPIB, PPIG, PPIH, PPIL1, PPIL4, PPP1CA, PPP1CB, PPP1R10, PPP1R12A, PPP1R13L, PPP1R9A, PPP1R9B, PPP6R3, PRDX1, PRKDC, PRKRA, PRMT3, PRMT5, PRP4K, PRPF19, PRPF3, PRPF31, PRPF38A, PRPF38B, PRPF4, PRPF40A, PRPF6, PRPF8, PRRC2A, PRRC2B, PRRC2C, PRSS21, PRSS56, PSIP1, PSMA5, PSMC1, PSMC2, PSMC5, PSMD2, PSMD3, PTBP1, PTDSS1, PUF60, PUM1, PUM2, PUM3, PYM1, RAB34, RACGAP1, RACK1, RAD21, RAD50, RAE1, RAI14, RALY, RAN, RANBP10, RANBP2, RANBP9, RANGAP1, RARS1, RAVER1, RBBP4, RBBP6, RBBP7, RBM10, RBM12B, RBM14, RBM15, RBM17, RBM19, RBM25, RBM27, RBM28, RBM39, RBM8A, RBMX, RBMXL1, RCC1, RCC2, RCN1, RCN2, RER1, RFC1, RFC2, RFC3, RFC4, RFC5, RHOF, RIF1, RIOK1, RMDN3, RMND5A, RNPS1, RPF2, RPL10A, RPL11, RPL12, RPL13, RPL14, RPL15, RPL18, RPL18A, RPL19, RPL21, RPL22, RPL23, RPL23A, RPL24, RPL26, RPL27, RPL27A, RPL28, RPL29, RPL3, RPL30, RPL31, RPL32, RPL34, RPL35, RPL35A, RPL36, RPL37A, RPL38, RPL4, RPL5, RPL6, RPL7, RPL7A, RPL7L1, RPL8, RPL9, RPLP1, RPLP2, RPN1, RPN2, RPRD2, RPS11, RPS12, RPS13, RPS14, RPS15, RPS15A, RPS16, RPS17, RPS18, RPS19, RPS2, RPS20, RPS21, RPS23, RPS24, RPS25, RPS27, RPS28, RPS29, RPS3, RPS3A, RPS4X, RPS5, RPS6, RPS7, RPS8, RPS9, RPSA, RRBP1, RRP12, RRP7A, RRS1, RSF1, RSL1D1, RSL24D1, RSPRY1, RSRC1, RSRC2, RTCB, RTF1, RTN3, RTN4, RTRAF, RUVBL1, RUVBL2, S100A10, S100A4, SACK1B, SAFB, SAFB2, SAMM50, SAP18, SAP30BP, SART1, SCAF11, SCAMP3, SCD, SCO1, SDAD1, SDC2, SDCBP, SDF4, SEC13, SEC16A, SEC22B, SEC31A, SEC61A1, SEC61B, SEC63, SENP1, SEPTIN2, SEPTIN7, SEPTIN9, SERBP1, SERPINH1, SF1, SF3A1, SF3A2, SF3A3, SF3B1, SF3B2, SF3B3, SF3B4, SF3B5, SF3B6, SFPQ, SFXN1, SFXN3, SGPL1, SKIC2, SKIC8, SKP1, SLC16A1, SLC16A3, SLC1A3, SLC1A5, SLC25A1, SLC25A11, SLC25A12, SLC25A13, SLC25A17, SLC25A19, SLC25A22, SLC25A3, SLC25A4, SLC25A5, SLC25A6, SLC27A2, SLC29A1, SLC2A1, SLC30A1, SLC30A7, SLC35B2, SLC35E1, SLC38A2, SLC39A10, SLC3A2, SLC43A3, SLC7A1, SLC7A5, SLIRP, SLTM, SLU7, SLX9, SMARCA4, SMARCA5, SMARCB1, SMARCC1, SMARCC2, SMARCE1, SMC1A, SMC2, SMC3, SMC4, SMU1, SNCA, SND1, SNRNP200, SNRNP40, SNRNP70, SNRPA1, SNRPB2, SNRPC, SNRPD1, SNRPD2, SNRPD3, SNRPE, SNRPF, SNU13, SNW1, SOAT1, SON, SP1, SPAG5, SPATS2, SPCS2, SPCS3, SPECC1, SPTAN1, SPTBN1, SPTBN2, SQSTM1, SREK1, SRP14, SRP19, SRP54, SRP68, SRP72, SRP9, SRPK1, SRPRA, SRRM1, SRRM2, SRRT, SRSF1, SRSF10, SRSF11, SRSF2, SRSF3, SRSF4, SRSF5, SRSF6, SRSF7, SRSF9, SS18, SSB, SSR1, SSR3, SSR4, SSRP1, STAU2, STIP1, STOM, STRAP, STRBP, STT3A, STT3B, SUB1, SUGP2, SUPT16H, SUPT5H, SUPT6H, SURF4, SUZ12, SVIL, SYMPK, SYNCRIP, TAF15, TAP2, TARDBP, TARS1, TBL1XR1, TBL2, TCERG1, TCOF1, TCP1, TECR, TELO2, TEX10, TFAM, TFAP2A, TFB2M, TFIP11, TFRC, THOC1, THOC2, THOC3, THOC5, THOC6, THRAP3, TIMM13, TIMM44, TIMM50, TIMMDC1, TJP1, TJP2, TM9SF3, TM9SF4, TMA16, TMCO1, TMED10, TMED2, TMED9, TMEM165, TMEM263, TMEM33, TMEM41B, TMEM43, TMEM70, TMEM87A, TMOD1, TMOD3, TMPO, TNFAIP1, TNPO1, TNRC6A, TNRC6B, TOE1, TOMM22, TOMM40, TOMM70, TOP1, TOP2A, TOP2B, TPM1, TPM2, TPM3, TPM4, TPR, TPRN, TPX2, TRA2A, TRA2B, TRAF2, TRAM1, TRIM25, TRIM27, TRIM28, TRIM29, TRIOBP, TRIP13, TRMT10C, TRMT112, TRMT1L, TSLIG3A, TSPO, TSR1, TUBA1B, TUBA1C, TUBA4A, TUBB, TUBB3, TUBB4B, TUBB6, TUBB8, TUBGCP2, TWF1, TXLNA, TXN, U2AF1, U2AF2, U2SURP, UACA, UBAP2, UBAP2L, UBE2G2, UBE2I, UBR4, UBR5, UBTF, UCK2, UFL1, UHRF1, UNC45A, UPF1, UPF2, UPF3B, USP10, USP39, USP7, UTP14A, UTP15, UTP20, VAPA, VAPB, VARS1, VDAC1, VDAC2, VDAC3, VIM, VIRMA, WAC, WAPL, WBP11, WDR1, WDR26, WDR3, WDR33, WDR43, WDR77, WDR82, WLS, WNK1, WTAP, XAB2, XIAP, XPO1, XPO5, XPOT, XRCC5, XRCC6, XRN2, YARS1, YBX1, YBX3, YIF1A, YIPF3, YME1L1, YPEL5, YTHDC1, YTHDF2, YWHAB, YWHAE, YWHAG, YWHAQ, YWHAZ, ZC3H11A, ZC3H14, ZC3H15, ZC3H18, ZC3HAV1, ZFR, ZMPSTE24, ZMYM4, ZNF148, ZNF326, ZNF622, ZNF638, ZRANB2, ZW10

Column: abc8590_Table_S4.xlsx-competition_DIABLO10x-Unnamed_2
Caption: Table S4
Genes (1309): AAR2, AATF, ABCD1, ABCD3, ABCF1, ABCF2, ABCG2, ABLIM1, ACACA, ACACB, ACIN1, ACLY, ACTB, ACTG1, ACTL6A, ACTN1, ACTN4, ACTR1A, ACTR2, ACTR3, ADAR, ADD1, ADNP, AFAP1, AFG3L2, AGO2, AGO3, AGPAT3, AHCTF1, AHNAK, AHSA1, AIFM1, AIMP1, AIMP2, AKAP13, AKAP8, AKAP8L, ALDOA, ALG1, ALG3, ALYREF, ANKHD1, ANKRD17, ANTXR1, AP2A1, AP2B1, AP2M1, AP2S1, AP3B1, AP3D1, AP3M1, APEX1, API5, APOB, APOBEC3C, APOOL, AQR, ARF4, ARHGAP17, ARHGAP21, ARHGEF1, ARHGEF10, ARHGEF2, ARID2, ARL1, ARL6IP4, ARMC6, ARMC8, ARPC1B, ARPC2, ASCC3, ASPH, ATAD3A, ATP1A1, ATP1B3, ATP2A2, ATP5F1A, ATP5F1B, ATP5F1C, ATP5MG, ATP5MK, ATP5PB, ATP5PD, ATP5PO, ATP6AP1, ATP6V0A1, ATP6V0D1, ATP6V1H, ATRX, ATXN10, ATXN2L, AUP1, AURKB, B4GALT1, BAG2, BAG3, BANF1, BASP1, BAZ1A, BAZ1B, BCAS2, BCCIP, BCLAF1, BIRC2, BIRC3, BIRC6, BLM, BOLA2, BPTF, BRAT1, BRD2, BRD4, BRIX1, BSG, BST2, BTF3, BTF3L4, BUB3, BYSL, BZW1, BZW2, C19orf33, C19orf53, C4BPA, CAD, CALD1, CALU, CANX, CAPRIN1, CAPZA1, CAPZA2, CAPZB, CARD19, CAST, CAV1, CAV2, CAVIN1, CAVIN3, CBX3, CBX5, CBX8, CCAR1, CCDC102A, CCDC124, CCDC47, CCDC86, CCNT1, CCT2, CCT3, CCT4, CCT5, CCT6A, CCT7, CCT8, CD109, CD2BP2, CD44, CD55, CD59, CDC27, CDC40, CDC42EP1, CDC5L, CDC73, CDIPT, CDK12, CDK5RAP3, CDK9, CENPP, CEP170, CEPT1, CERS2, CFAP20, CFL1, CGN, CHAF1A, CHAMP1, CHCHD3, CHCHD6, CHD1, CHD4, CHD7, CHERP, CHTOP, CIRBP, CISD1, CISD2, CIZ1, CKAP4, CKAP5, CLASP1, CLASRP, CLINT1, CLPTM1, CLPTM1L, CLTA, CLTB, CLTC, CMSS1, CNN2, CNOT1, CNOT12, CNOT2, CNOT3, CNOT7, CNOT9, COBL, COL5A1, COL5A2, COPA, COPB1, COPB2, COPE, COPG1, CORO1B, CORO1C, COX15, COX20, COX4I1, COX5A, COXFA4, CPEB4, CPM, CPS1, CPSF1, CPSF6, CPSF7, CPT1A, CRKL, CRNKL1, CSE1L, CSNK1A1, CSTB, CTAG2, CTNNA1, CTNND1, CTR9, CTSC, CTTN, CUL4A, CWC27, CXCR4, CYB5R3, CYBA, CYC1, DAB2, DAP3, DAPK3, DARS1, DBN1, DBT, DCAF7, DCTN1, DCTN2, DDB1, DDOST, DDRGK1, DDX1, DDX17, DDX18, DDX20, DDX21, DDX23, DDX24, DDX28, DDX41, DDX42, DDX46, DDX47, DDX5, DDX50, DDX54, DDX55, DDX6, DEK, DERL1, DHCR7, DHX15, DHX29, DHX30, DHX38, DHX8, DHX9, DIAPH1, DIDO1, DIMT1, DKC1, DLST, DNAAF5, DNAJA1, DNAJA2, DNAJA3, DNAJB6, DNAJC21, DNAJC9, DNMT1, DPM1, DPY30, DRAP1, DRG1, DSG2, DSP, DST, DYNC1H1, DYNLRB1, EBNA1BP2, EBP, EDF1, EEF1B2, EEF1D, EEF1G, EEF2, EFTUD2, EI24, EIF2A, EIF2AK2, EIF2B4, EIF2S1, EIF2S2, EIF3A, EIF3B, EIF3D, EIF3E, EIF3F, EIF3G, EIF3H, EIF3I, EIF3J, EIF3K, EIF3L, EIF3M, EIF4A1, EIF4A3, EIF4B, EIF4E, EIF4ENIF1, EIF4G1, EIF4G2, EIF5, EIF5B, EIF6, ELAC2, ELOB, ELOC, ELOVL1, ELOVL5, EMD, EMG1, ENDOD1, ENY2, EPPK1, EPRS1, ERBIN, ERC1, ERGIC1, ERH, ERLIN1, ERLIN2, ESF1, ESYT2, EXOSC10, EXOSC2, EZR, FADS1, FADS3, FAF2, FAM120A, FANCD2, FANCI, FAR1, FARSA, FASN, FAU, FBL, FBRSL1, FEN1, FHL2, FIP1L1, FIS1, FKBP8, FLII, FLNA, FLNB, FLOT1, FLOT2, FMNL1, FNDC3A, FOLR1, FRG1, FTSJ3, FUS, FXR1, FYN, G3BP1, G3BP2, GALNT2, GAN, GAPDH, GART, GATAD2A, GATAD2B, GBF1, GCN1, GEMIN4, GEMIN5, GID4, GID8, GIGYF2, GNAI1, GNAI2, GNAI3, GNAS, GNB2, GNG12, GNL2, GNL3, GOLGA2, GOLIM4, GOLM1, GPATCH4, GPRC5A, GTF2F1, GTF2F2, GTF2I, GTF3C1, GTF3C3, GTF3C5, GTPBP4, GTSE1, H1-10, H1-2, H1-5, H2AC21, H3-7, H3C1, H3C15, H4C1, HACD2, HACD3, HADHA, HADHB, HAX1, HCFC1, HDAC1, HDAC2, HDGF, HDGFL2, HDLBP, HEATR1, HELZ, HEXIM1, HIGD1A, HLTF, HM13, HMG20A, HMGA1, HMGB2, HMGB3, HMGN3, HNRNPA0, HNRNPA2B1, HNRNPA3, HNRNPAB, HNRNPC, HNRNPD, HNRNPDL, HNRNPF, HNRNPH1, HNRNPH3, HNRNPK, HNRNPL, HNRNPM, HNRNPR, HNRNPU, HNRNPUL1, HP1BP3, HS2ST1, HSP90AA1, HSP90AB1, HSPA14, HSPA5, HSPA8, HSPA9, HSPB1, HSPD1, IARS1, ICAM1, IFI16, IFRD2, IGF2BP1, IGF2BP3, IK, IKBIP, ILF2, ILF3, ILK, IMMT, IMPDH2, INF2, INTS3, IPO5, IPO7, IQGAP1, ITPR3, ITPRID2, IWS1, JUP, KARS1, KAT7, KDELR2, KHDRBS1, KIAA1671, KIF11, KIF14, KIF20A, KIF22, KIF23, KIF2A, KIF2C, KIF5B, KPNA2, KPNB1, KRT18, KRT2, KRT6B, KTN1, LACTB, LAMP1, LAMTOR1, LAMTOR3, LARP1, LARP4, LARP4B, LARP7, LARS1, LAS1L, LBR, LDHA, LDHB, LEO1, LETM1, LGALS1, LIG3, LIMA1, LIMCH1, LMAN1, LMNA, LMNB1, LMNB2, LMO7, LONP1, LPCAT1, LPCAT3, LPGAT1, LRPPRC, LRRC59, LRRFIP1, LRRFIP2, LSG1, LSM14B, LSM2, LSM4, LSM8, LTN1, LTV1, LUC7L, LUC7L2, LUC7L3, LUZP1, LYAR, MACF1, MACROH2A1, MAEA, MAGED2, MAGOHB, MAGT1, MAMLD1, MAP4, MAP7, MAP7D1, MAP7D3, MARCKS, MARK1, MARK2, MASTL, MATK, MATR3, MAZ, MBD2, MBD3, MBOAT7, MCCC1, MCCC2, MCM2, MCM3, MCM4, MCM5, MCM6, MCM7, MCU, MEPCE, METAP2, MFAP1, MGST1, MGST3, MICA, MICAL3, MIF, MISP, MKI67, MKLN1, MLF2, MOGS, MORF4L1, MORF4L2, MPDU1, MPHOSPH8, MPRIP, MRE11, MRPS23, MRPS34, MRPS5, MRPS7, MRPS9, MRTO4, MSH2, MSH6, MSLN, MSN, MT-CO2, MT-ND4, MTA1, MTA2, MTA3, MTCH2, MTDH, MTFR1, MTREX, MTX2, MVP, MYADM, MYBBP1A, MYH10, MYH14, MYH9, MYL6, MYL6B, MYO18A, MYO1B, MYO1C, MYO1E, MYO5C, MYO6, MYPN, NACA, NAP1L1, NAP1L4, NAT10, NAV1, NCAPD2, NCAPG, NCAPH, NCBP1, NCBP2AS2, NCOA5, NCOR2, NDC1, NDUFA13, NDUFA5, NDUFA6, NDUFA8, NDUFA9, NDUFS1, NDUFS2, NEGR1, NELFB, NEXN, NFX1, NIFK, NIPBL, NKRF, NMT1, NOB1, NOC2L, NOL6, NOLC1, NONO, NOP16, NOP2, NOP56, NOP58, NPM1, NPM3, NR3C1, NSUN2, NSUN5, NT5E, NUCKS1, NUCLEOLIN, NUDT21, NUFIP2, NUMA1, NUP107, NUP133, NUP153, NUP155, NUP160, NUP188, NUP205, NUP214, NUP50, NUP54, NUP62, NUP88, NUP93, NUP98, NUSAP1, OGDH, OSBPL8, OXA1L, P4HA1, P4HB, PA2G4, PABPC1, PABPC4, PABPN1, PACSIN3, PAF1, PAK1IP1, PALM2AKAP2, PARP1, PAWR, PAXBP1, PBRM1, PC, PCBP1, PCBP2, PCCA, PCCB, PDAP1, PDCD11, PDCD4, PDIA3, PDS5A, PDS5B, PELP1, PES1, PFKL, PFKM, PFKP, PGAM5, PGK1, PHB1, PHB2, PHF14, PHF5A, PHF6, PHGDH, PHLDB2, PIK3C2A, PKM, PKN2, PKP2, PKP3, PLAUR, PLEC, PLEKHG3, PLIN4, PLRG1, PLS1, PLS3, PNISR, PNN, PNO1, POLD3, POLDIP3, POLR1A, POLR1B, POLR1C, POLR1E, POLR1G, POLR2A, POLR2B, POLR2E, POLRMT, POP1, POR, PPFIBP1, PPHLN1, PPIA, PPIB, PPIG, PPIH, PPIL1, PPIL4, PPP1CA, PPP1CB, PPP1R10, PPP1R12A, PPP1R13L, PPP1R9A, PPP1R9B, PPP2R1A, PPP2R5D, PQBP1, PRDX1, PRKDC, PRMT3, PRMT5, PRP4K, PRPF19, PRPF3, PRPF31, PRPF38A, PRPF38B, PRPF4, PRPF40A, PRPF6, PRPF8, PRRC2A, PRRC2B, PRRC2C, PRSS21, PRSS56, PSIP1, PSMA4, PSMA5, PSMB2, PSMC1, PSMC5, PSMD2, PSMD3, PTBP1, PTCD3, PTDSS1, PUF60, PUM1, PUM2, PUM3, PUS1, PYM1, QSER1, RAB34, RACGAP1, RACK1, RAD21, RAD50, RAE1, RAF1, RAI14, RALA, RALY, RAN, RANBP10, RANBP2, RANBP9, RANGAP1, RARS1, RAVER1, RBBP4, RBBP6, RBBP7, RBM10, RBM12B, RBM14, RBM15, RBM17, RBM19, RBM25, RBM27, RBM28, RBM39, RBM8A, RBMS2, RBMX, RBMXL1, RCC1, RCC2, RCN1, RCN2, RDX, RER1, RFC1, RFC2, RFC3, RFC4, RFC5, RHOF, RIF1, RIOK1, RMND5A, RNPS1, RPF2, RPL10A, RPL11, RPL12, RPL13, RPL14, RPL15, RPL18, RPL18A, RPL19, RPL21, RPL22, RPL23, RPL23A, RPL24, RPL26, RPL27, RPL27A, RPL28, RPL29, RPL3, RPL30, RPL31, RPL32, RPL34, RPL35, RPL35A, RPL36, RPL37A, RPL38, RPL4, RPL5, RPL6, RPL7, RPL7A, RPL7L1, RPL8, RPL9, RPLP1, RPLP2, RPN1, RPN2, RPRD2, RPS11, RPS12, RPS13, RPS14, RPS15, RPS15A, RPS16, RPS17, RPS18, RPS19, RPS2, RPS20, RPS21, RPS23, RPS24, RPS25, RPS27, RPS28, RPS29, RPS3, RPS3A, RPS4X, RPS5, RPS6, RPS7, RPS8, RPS9, RPSA, RRBP1, RRP12, RRP7A, RRS1, RSF1, RSL1D1, RSL24D1, RSRC1, RSRC2, RTCB, RTF1, RTN3, RTRAF, RUVBL1, RUVBL2, S100A10, S100A4, SACK1B, SAFB, SAFB2, SAMM50, SAP18, SAP30, SAP30BP, SARNP, SART1, SCAF11, SCAMP3, SCD, SCO1, SDAD1, SDCBP, SDF4, SEC13, SEC16A, SEC22B, SEC31A, SEC61A1, SEC61B, SEC63, SENP1, SEPTIN10, SEPTIN2, SEPTIN7, SEPTIN9, SERBP1, SERPINH1, SF1, SF3A1, SF3A2, SF3A3, SF3B1, SF3B2, SF3B3, SF3B4, SF3B5, SF3B6, SFPQ, SFXN1, SFXN3, SIK3, SIN3A, SKIC2, SKIC8, SKP1, SLC16A1, SLC16A3, SLC1A3, SLC1A5, SLC25A1, SLC25A11, SLC25A12, SLC25A13, SLC25A17, SLC25A19, SLC25A22, SLC25A3, SLC25A4, SLC25A5, SLC25A6, SLC27A2, SLC29A1, SLC2A1, SLC30A1, SLC30A7, SLC35B2, SLC35E1, SLC38A2, SLC3A2, SLC43A3, SLC7A1, SLC7A5, SLTM, SLX9, SMARCA4, SMARCA5, SMARCC1, SMARCC2, SMARCE1, SMC1A, SMC2, SMC3, SMC4, SMU1, SNCA, SNRNP200, SNRNP40, SNRNP70, SNRPA1, SNRPB2, SNRPC, SNRPD1, SNRPD2, SNRPD3, SNRPE, SNRPF, SNU13, SNW1, SOAT1, SON, SP1, SPAG5, SPATS2, SPCS2, SPCS3, SPECC1, SPTAN1, SPTBN1, SPTBN2, SQSTM1, SREK1, SRP14, SRP54, SRP68, SRP72, SRP9, SRPK1, SRPRA, SRRM1, SRRM2, SRRT, SRSF1, SRSF10, SRSF11, SRSF2, SRSF3, SRSF4, SRSF5, SRSF6, SRSF7, SRSF9, SSB, SSR3, SSR4, SSRP1, STAG2, STAU2, STIP1, STOM, STRAP, STT3A, STT3B, SUB1, SUGP2, SUPT16H, SUPT5H, SUPT6H, SURF4, SVIL, SYMPK, SYNCRIP, SYNPO, TAF15, TAP1, TAP2, TARDBP, TARS1, TBL1XR1, TBL2, TCERG1, TCF12, TCOF1, TCP1, TECR, TELO2, TEX10, TFAM, TFAP2A, TFB2M, TFIP11, TFRC, THOC1, THOC2, THOC3, THOC5, THOC6, THRAP3, TIMM13, TIMM44, TIMM50, TIMMDC1, TJP1, TJP2, TM9SF3, TM9SF4, TMA16, TMCO1, TMED10, TMED2, TMED9, TMEM165, TMEM263, TMEM33, TMEM41B, TMEM43, TMEM70, TMEM87A, TMOD1, TMOD3, TMPO, TNPO1, TNRC6A, TNRC6B, TOE1, TOMM22, TOMM40, TOMM70, TOP1, TOP2A, TOP2B, TPM1, TPM2, TPM4, TPR, TPRN, TPX2, TRA2A, TRA2B, TRAF2, TRAM1, TRIM25, TRIM28, TRIM29, TRIOBP, TRIP13, TRMT10C, TRMT112, TRMT1L, TSLIG3A, TSLIG3B, TSPO, TSR1, TTC27, TUBA1B, TUBA1C, TUBA4A, TUBB, TUBB3, TUBB4B, TUBB6, TUBB8, TUBGCP2, TUBGCP3, TWF1, TXLNA, TXN, U2AF1, U2AF2, U2SURP, UACA, UBAP2, UBAP2L, UBE2G2, UBE2I, UBR4, UBR5, UBTF, UCK2, UFL1, UHRF1, UNC45A, UPF1, UPF2, UPF3B, UQCRC2, USP10, USP39, USP7, UTP14A, UTP20, VAPA, VAPB, VARS1, VDAC1, VDAC2, VDAC3, VIM, VIRMA, WAPL, WBP11, WDR1, WDR26, WDR33, WDR43, WDR77, WDR82, WLS, WNK1, WTAP, XAB2, XIAP, XPO1, XPO5, XPOT, XRCC5, XRCC6, XRN2, YARS1, YBX1, YBX3, YES1, YIF1A, YIPF3, YIPF5, YME1L1, YTHDC1, YTHDF2, YWHAB, YWHAE, YWHAG, YWHAQ, YWHAZ, ZC3H11A, ZC3H14, ZC3H15, ZC3H18, ZC3HAV1, ZFR, ZMYM4, ZNF148, ZNF207, ZNF326, ZNF622, ZNF638, ZRANB2, ZW10

Column: abc8590_Table_S4.xlsx-competition_DIABLO100x-Unnamed_2
Caption: Table S4
Genes (1278): AAR2, AATF, ABCB7, ABCD1, ABCD3, ABCF1, ABCF2, ABCG2, ABLIM1, ACACA, ACACB, ACIN1, ACLY, ACTB, ACTG1, ACTL6A, ACTN1, ACTN4, ACTR1A, ACTR2, ACTR3, ADAR, ADD1, ADNP, AFAP1, AFG3L2, AGO2, AGO3, AGPAT3, AHCTF1, AHNAK, AHSA1, AIFM1, AIMP1, AIMP2, AKAP13, AKAP8, AKAP8L, ALDOA, ALG1, ALG3, ALYREF, ANAPC7, ANKHD1, ANKRD17, ANTXR1, AP2A1, AP2B1, AP2M1, AP2S1, AP3B1, AP3D1, AP3M1, APEX1, API5, APOB, APOBEC3C, AQR, ARF4, ARHGAP17, ARHGAP21, ARHGEF1, ARHGEF2, ARID2, ARL1, ARL6IP4, ARMC8, ARPC1B, ARPC2, ARPC3, ASCC3, ASPH, ATAD3A, ATP1A1, ATP1B3, ATP2A2, ATP2B4, ATP5F1A, ATP5F1B, ATP5F1C, ATP5MG, ATP5MK, ATP5PB, ATP5PD, ATP5PO, ATP6AP1, ATP6V0A1, ATP6V0D1, ATP6V1H, ATRX, ATXN10, ATXN2L, AUP1, AURKB, B4GALT1, BAG2, BAG3, BANF1, BASP1, BAZ1A, BAZ1B, BCAP31, BCAS2, BCCIP, BCLAF1, BIRC2, BLM, BOLA2, BPTF, BRAT1, BRD2, BRIX1, BSG, BST2, BTF3, BTF3L4, BUB3, BYSL, BZW1, BZW2, C19orf53, C4BPA, CAD, CALD1, CALU, CANX, CAPRIN1, CAPZA1, CAPZA2, CAPZB, CARD19, CAST, CAV1, CAV2, CAVIN1, CAVIN3, CBX3, CBX5, CBX8, CCAR1, CCDC102A, CCDC124, CCDC47, CCDC86, CCNT1, CCT2, CCT3, CCT4, CCT5, CCT6A, CCT7, CCT8, CD109, CD2BP2, CD44, CD55, CD59, CDC27, CDC40, CDC5L, CDC73, CDIPT, CDK12, CDK5RAP3, CDK9, CENPP, CEP170, CEPT1, CERS2, CFAP20, CFL1, CGN, CHAF1A, CHAMP1, CHCHD3, CHCHD6, CHD1, CHD4, CHD7, CHERP, CHTOP, CIRBP, CISD1, CISD2, CIZ1, CKAP4, CKAP5, CLASP1, CLASRP, CLINT1, CLPTM1, CLPTM1L, CLTA, CLTB, CLTC, CNOT1, CNOT12, CNOT2, CNOT3, CNOT7, CNOT9, COBL, COL5A1, COL5A2, COPA, COPB1, COPB2, COPE, COPG1, CORO1B, CORO1C, COX15, COX20, COX4I1, COX5A, COXFA4, CPEB4, CPM, CPS1, CPSF1, CPSF6, CPSF7, CPT1A, CRKL, CRNKL1, CSE1L, CSNK1A1, CSTB, CTAG2, CTNNA1, CTNND1, CTR9, CTTN, CUL4A, CWC27, CXCR4, CYB5R3, CYBA, CYC1, DAB2, DAPK3, DARS1, DBN1, DBT, DCAF7, DCTN1, DCTN2, DDB1, DDOST, DDRGK1, DDX1, DDX17, DDX18, DDX20, DDX21, DDX23, DDX24, DDX28, DDX41, DDX42, DDX46, DDX47, DDX5, DDX50, DDX54, DDX55, DDX6, DEK, DERL1, DHCR7, DHX15, DHX29, DHX30, DHX38, DHX8, DHX9, DIAPH1, DIDO1, DIMT1, DKC1, DLST, DNAAF5, DNAJA1, DNAJA2, DNAJA3, DNAJB6, DNAJC21, DNAJC9, DNMT1, DPM1, DPY30, DRAP1, DRG1, DSG2, DSP, DST, DYNC1H1, EBNA1BP2, EBP, EDC4, EDF1, EEF1B2, EEF1D, EEF1G, EEF2, EFHD2, EFTUD2, EIF2A, EIF2AK2, EIF2B4, EIF2S1, EIF2S2, EIF3A, EIF3B, EIF3D, EIF3E, EIF3F, EIF3G, EIF3H, EIF3I, EIF3J, EIF3K, EIF3L, EIF3M, EIF4A1, EIF4A3, EIF4B, EIF4E, EIF4ENIF1, EIF4G1, EIF4G2, EIF5, EIF5B, EIF6, ELOB, ELOC, ELOVL1, ELOVL5, EMD, EMG1, ENDOD1, ENY2, EPPK1, EPRS1, ERBIN, ERC1, ERGIC1, ERH, ERLIN1, ERLIN2, ESF1, ESYT2, EXOSC10, EXOSC2, EZR, FADS1, FADS3, FAF2, FAM107B, FAM120A, FANCD2, FANCI, FAR1, FARSA, FASN, FASTKD4, FAU, FBL, FBRSL1, FEN1, FHL2, FKBP8, FLII, FLNA, FLNB, FLOT1, FLOT2, FMNL1, FNDC3A, FOLR1, FRG1, FTSJ3, FUBP3, FUS, FXR1, FYN, G3BP1, G3BP2, GALNT2, GAN, GAPDH, GART, GATAD2A, GATAD2B, GBF1, GCN1, GEMIN4, GEMIN5, GID8, GIGYF2, GNAI1, GNAI2, GNAI3, GNAS, GNB2, GNG12, GNL2, GNL3, GOLIM4, GPATCH4, GPRC5A, GTF2F1, GTF2F2, GTF2I, GTF3C1, GTF3C5, GTPBP4, GTSE1, H1-10, H1-2, H1-5, H2AC21, H3-7, H3C1, H3C15, H4C1, HACD2, HACD3, HADHA, HADHB, HAX1, HCFC1, HDAC2, HDGF, HDGFL2, HDLBP, HEATR1, HELZ, HEXIM1, HIGD1A, HLTF, HM13, HMG20A, HMGA1, HMGB2, HMGB3, HMGN3, HNRNPA0, HNRNPA2B1, HNRNPA3, HNRNPAB, HNRNPC, HNRNPD, HNRNPDL, HNRNPF, HNRNPH1, HNRNPK, HNRNPL, HNRNPM, HNRNPR, HNRNPU, HNRNPUL1, HP1BP3, HS2ST1, HSP90AA1, HSP90AB1, HSPA5, HSPA8, HSPA9, HSPB1, HSPD1, IARS1, ICAM1, IFI16, IFRD2, IGF2BP1, IGF2BP3, IK, IKBIP, ILF2, ILF3, ILK, IMMT, IMPDH2, INF2, INTS3, IPO5, IPO7, IQGAP1, ITPR3, ITPRID2, IWS1, JUP, KARS1, KAT7, KDELR2, KHDRBS1, KIAA1671, KIF11, KIF14, KIF20A, KIF22, KIF23, KIF2A, KIF2C, KIF5B, KPNA2, KPNB1, KRT18, KRT2, KTN1, LACTB, LAMP1, LAMTOR1, LAMTOR3, LARP1, LARP4, LARP4B, LARP7, LARS1, LAS1L, LBR, LCLAT1, LDHA, LDHB, LEO1, LETM1, LGALS1, LIG3, LIMA1, LIMCH1, LMAN1, LMNA, LMNB1, LMNB2, LMO7, LONP1, LPCAT1, LPCAT3, LPGAT1, LRPPRC, LRRC59, LRRFIP1, LRRFIP2, LSG1, LSM2, LSM3, LSM4, LSM8, LTN1, LTV1, LUC7L, LUC7L2, LUC7L3, LUZP1, LYAR, MACF1, MACROH2A1, MAGED2, MAGOHB, MAGT1, MAMLD1, MAP4, MAP7, MAP7D1, MAP7D3, MARCKS, MARK1, MARK2, MASTL, MATR3, MAZ, MBD2, MBD3, MBOAT7, MCCC1, MCCC2, MCM2, MCM3, MCM4, MCM5, MCM6, MCM7, MCU, MEPCE, METAP2, MFAP1, MGST1, MGST3, MICA, MICAL3, MIF, MISP, MKI67, MLF2, MOGS, MORF4L1, MORF4L2, MPDU1, MPHOSPH8, MPRIP, MRE11, MRPL17, MRPS23, MRPS27, MRPS34, MRPS5, MRPS7, MRPS9, MRTO4, MSH2, MSH6, MSLN, MSN, MT-CO2, MT-ND4, MTA1, MTA2, MTA3, MTCH2, MTDH, MTFR1, MTREX, MTX2, MVP, MYADM, MYBBP1A, MYH10, MYH14, MYH9, MYL12B, MYL6, MYL6B, MYO18A, MYO1B, MYO1C, MYO1E, MYO5C, MYO6, MYPN, NAA15, NACA, NAP1L1, NAP1L4, NAT10, NAV1, NCAPD2, NCAPG, NCAPH, NCBP1, NCBP2AS2, NCOA5, NCOR2, NDC1, NDUFA13, NDUFA5, NDUFA6, NDUFA9, NDUFS2, NEGR1, NELFB, NEXN, NFX1, NIFK, NIPBL, NKRF, NMT1, NOC2L, NOL6, NOLC1, NONO, NOP16, NOP2, NOP56, NOP58, NPM1, NPM3, NR3C1, NSUN2, NSUN5, NT5E, NUCKS1, NUCLEOLIN, NUDT21, NUFIP2, NUMA1, NUP107, NUP133, NUP153, NUP155, NUP160, NUP188, NUP205, NUP214, NUP50, NUP54, NUP62, NUP85, NUP88, NUP93, NUP98, NUSAP1, OGDH, OSBPL8, OXA1L, P4HA1, P4HB, PA2G4, PABPC1, PABPC4, PACSIN3, PAF1, PAK1IP1, PALM2AKAP2, PARP1, PAWR, PAXBP1, PBRM1, PC, PCBP1, PCBP2, PCCA, PCCB, PDAP1, PDCD11, PDCD4, PDIA3, PDS5A, PDS5B, PELP1, PES1, PEX3, PFKL, PFKM, PFKP, PFN1, PGAM5, PGK1, PHB1, PHB2, PHF14, PHF5A, PHF6, PHGDH, PHLDB2, PIK3C2A, PKM, PKN2, PKP2, PKP3, PLAUR, PLEC, PLEKHG3, PLIN4, PLRG1, PLS1, PLS3, PNISR, PNN, PNO1, POLDIP3, POLR1A, POLR1B, POLR1C, POLR1E, POLR1G, POLR2A, POLR2B, POLR2E, POLRMT, POP1, POR, PPFIBP1, PPHLN1, PPIA, PPIB, PPIG, PPIH, PPIL1, PPIL4, PPP1CA, PPP1CB, PPP1R10, PPP1R12A, PPP1R13L, PPP1R9A, PPP1R9B, PPP2R1A, PRDX1, PRKDC, PRMT3, PRMT5, PRP4K, PRPF19, PRPF3, PRPF31, PRPF38A, PRPF38B, PRPF4, PRPF40A, PRPF6, PRPF8, PRRC2A, PRRC2B, PRRC2C, PRSS21, PRSS56, PSIP1, PSMA5, PSMB2, PSMC5, PSMD2, PSMD3, PTBP1, PTDSS1, PUF60, PUM1, PUM2, PUM3, PYM1, RAB34, RACGAP1, RACK1, RAD21, RAD50, RAE1, RAF1, RAI14, RALA, RALY, RAN, RANBP2, RANBP9, RANGAP1, RARS1, RAVER1, RBBP4, RBBP6, RBBP7, RBM10, RBM12B, RBM14, RBM15, RBM17, RBM19, RBM25, RBM27, RBM28, RBM39, RBM8A, RBMS2, RBMX, RBMXL1, RCC1, RCC2, RCN1, RCN2, RDX, RER1, RFC1, RFC2, RFC3, RFC4, RFC5, RHOF, RIF1, RIOK1, RNPS1, RPF2, RPL10A, RPL11, RPL12, RPL13, RPL14, RPL15, RPL18, RPL18A, RPL19, RPL21, RPL22, RPL23, RPL23A, RPL24, RPL26, RPL27, RPL27A, RPL28, RPL29, RPL3, RPL30, RPL31, RPL32, RPL34, RPL35, RPL35A, RPL36, RPL37A, RPL38, RPL4, RPL5, RPL6, RPL7, RPL7A, RPL7L1, RPL8, RPL9, RPLP1, RPLP2, RPN1, RPN2, RPRD2, RPS11, RPS12, RPS13, RPS14, RPS15, RPS15A, RPS16, RPS17, RPS18, RPS19, RPS2, RPS20, RPS21, RPS23, RPS24, RPS25, RPS27, RPS28, RPS29, RPS3, RPS3A, RPS4X, RPS5, RPS6, RPS7, RPS8, RPS9, RPSA, RRBP1, RRP12, RRP7A, RRS1, RSF1, RSL1D1, RSL24D1, RSRC1, RSRC2, RTCB, RTF1, RTN3, RTRAF, RUVBL1, RUVBL2, S100A10, S100A4, SACK1B, SAFB, SAFB2, SAMM50, SAP18, SAP30BP, SART1, SCAF11, SCAMP3, SCD, SCO1, SDAD1, SDCBP, SDF4, SEC13, SEC16A, SEC22B, SEC31A, SEC61A1, SEC61B, SEC63, SENP1, SEPTIN10, SEPTIN2, SEPTIN7, SEPTIN9, SERBP1, SERPINH1, SF1, SF3A1, SF3A2, SF3A3, SF3B1, SF3B2, SF3B3, SF3B4, SF3B5, SF3B6, SFPQ, SFXN1, SFXN3, SIK3, SKIC2, SKIC8, SKP1, SLC16A1, SLC16A3, SLC1A3, SLC1A5, SLC25A1, SLC25A11, SLC25A12, SLC25A13, SLC25A17, SLC25A19, SLC25A22, SLC25A3, SLC25A4, SLC25A5, SLC25A6, SLC27A2, SLC29A1, SLC2A1, SLC30A1, SLC30A7, SLC35B2, SLC35E1, SLC38A2, SLC3A2, SLC43A3, SLC7A1, SLC7A5, SLTM, SLX9, SMARCA4, SMARCA5, SMARCC1, SMARCC2, SMARCE1, SMC1A, SMC2, SMC3, SMC4, SMU1, SNCA, SNRNP200, SNRNP40, SNRNP70, SNRPA1, SNRPB2, SNRPC, SNRPD1, SNRPD2, SNRPD3, SNRPE, SNRPF, SNU13, SNW1, SOAT1, SON, SP1, SPAG5, SPATS2, SPCS2, SPCS3, SPECC1, SPTAN1, SPTBN1, SPTBN2, SQSTM1, SREK1, SRP14, SRP54, SRP68, SRP72, SRP9, SRPK1, SRPRA, SRRM1, SRRM2, SRRT, SRSF1, SRSF10, SRSF11, SRSF2, SRSF3, SRSF4, SRSF5, SRSF6, SRSF7, SRSF9, SSB, SSR3, SSR4, SSRP1, STAU2, STIP1, STOM, STRAP, STT3A, STT3B, SUB1, SUGP2, SUPT16H, SUPT5H, SUPT6H, SURF4, SVIL, SYMPK, SYNCRIP, TAF15, TAP1, TAP2, TARDBP, TARS1, TBL1XR1, TBL2, TCERG1, TCF12, TCF3, TCOF1, TCP1, TECR, TELO2, TEX10, TFAM, TFAP2A, TFB2M, TFIP11, TFRC, THOC1, THOC2, THOC3, THOC5, THOC6, THRAP3, TIMM13, TIMM44, TIMM50, TIMMDC1, TJP1, TJP2, TM9SF3, TM9SF4, TMA16, TMCO1, TMED10, TMED2, TMED9, TMEM165, TMEM263, TMEM33, TMEM41B, TMEM43, TMEM70, TMEM87A, TMOD1, TMOD3, TMPO, TNPO1, TNRC6A, TNRC6B, TOE1, TOMM20, TOMM22, TOMM40, TOMM70, TOP1, TOP2A, TOP2B, TPM1, TPM2, TPM4, TPR, TPRN, TPX2, TRA2A, TRA2B, TRAF2, TRAM1, TRIM25, TRIM28, TRIM29, TRIOBP, TRIP13, TRMT10C, TRMT112, TRMT1L, TSLIG3A, TSLIG3B, TSPO, TSR1, TTC27, TUBA1B, TUBA1C, TUBA4A, TUBB, TUBB3, TUBB4B, TUBB6, TUBB8, TUBGCP2, TWF1, TXLNA, TXN, U2AF1, U2AF2, U2SURP, UACA, UBAP2, UBAP2L, UBE2G2, UBE2I, UBR4, UBR5, UBTF, UCK2, UFL1, UHRF1, UNC45A, UPF1, UPF2, UPF3B, UQCRC2, USP10, USP39, USP7, UTP14A, UTP20, VAPA, VAPB, VARS1, VDAC1, VDAC2, VDAC3, VIM, VIRMA, WAPL, WBP11, WDR1, WDR33, WDR43, WDR77, WDR82, WLS, WNK1, WTAP, XAB2, XIAP, XPO1, XPO5, XPOT, XRCC5, XRCC6, XRN2, YARS1, YBX1, YBX3, YIF1A, YIPF3, YIPF6, YME1L1, YTHDC1, YTHDF2, YWHAB, YWHAE, YWHAG, YWHAQ, YWHAZ, ZC3H11A, ZC3H14, ZC3H15, ZC3H18, ZC3HAV1, ZFR, ZMYM4, ZNF148, ZNF326, ZNF622, ZNF638, ZRANB2, ZW10
